Paper: PMC12766569
Gene lists read by software from the paper's tables and supplementary files (Rummagene). Names were converted to human gene symbols, whatever the organism studied; row order is not kept.

Column: NIHMS2114502-supplement-Supplementary_tables.xlsx-Table_of_contents-Table
Genes (18): FAU, PSMD1, RPS13, RPS15, RPS16, RPS17, RPS18, RPS19, RPS20, RPS21, RPS23, RPS24, RPS25, RPS26, RPS27, RPS28, RPS29, RPS5
